Gene lists read by software from the paper's tables and supplementary files (Rummagene). Names were converted to human gene symbols, whatever the organism studied; row order is not kept.

Genes (681): ACTR5 ADNP AFF4 AGO1 AGO2 AHDC1 AHR AKAP8 AKNA AR ARHGAP35 ARID1A ARID1B ARID2 ARID3A ARID4A ARID4B ARID5B ARNT ASCL2 ASH2L ATAD3A ATF1 ATF2 ATF3 ATF4 ATF5 ATF6 ATF7 ATM ATRX BCL3 BCL6 BCLAF1 BHLHE40 BMAL1 BNC2 BRCA1 BRD2 BRD3 BRD4 CAMTA2 CBFB CBX1 CBX2 CBX5 CCAR2 CDK9 CEBPA CEBPB CEBPD CEBPG CEBPZ CERS6 CHD2 CHD4 CREB1 CREB3 CREM CTCF CTNNB1 DBP DDIT3 DLX6 DMAP1 DMTF1 DNMT1 DNMT3B DPF2 DR1 DRAP1 DZIP1 E2F1 E2F2 E2F4 E2F5 E2F7 EEA1 EED EGR1 EHMT2 ELF1 ELF3 ELF4 ELK1 ELK4 EP300 EPAS1 ERF ESR1 ESRRA ETS1 ETV4 ETV5 ETV6 EZH2 FBP1 FIP1L1 FOSL1 FOSL2 FOXA1 FOXA2 FOXA3 FOXC1 FOXJ3 FOXK1 FOXK2 FOXM1 FOXN3 FOXO1 FOXP1 FOXP4 FUBP1 FUBP3 FUS GABPA GABPB1 GATA2 GATA4 GATAD1 GATAD2A GFI1 GLI4 GLMP GLYR1 GMEB1 GMEB2 GPBP1L1 GPN1 GTF2F1 GTF3A GZF1 HAT1 HBP1 HCFC1 HDAC1 HDAC2 HDAC6 HES4 HEY1 HHEX HIC2 HIF1A HINFP HIVEP1 HLF HMG20A HMG20B HMGA1 HMGXB3 HMGXB4 HNF1A HNF1B HNF4A HNF4G HNRNPC HNRNPH1 HNRNPK HNRNPL HNRNPLL HNRNPUL1 HOMEZ HOXA13 HOXA3 HOXA5 HOXB4 HOXD1 HSF1 HSF2 IKZF1 IKZF4 IKZF5 ING5 INO80 INSR IRF1 IRF2 IRF3 IRF5 IRF9 ISL1 ISL2 ISX JARID2 JRK JUN JUND KAT2B KAT7 KAT8 KDM1A KDM2A KDM3A KDM4B KDM5A KDM5B KDM6A KLF10 KLF11 KLF12 KLF13 KLF16 KLF6 KLF9 KMT2A KMT2B KRABD5 LBX2 LCOR LCORL LDB1 LIN54 LMNA LMNB1 LRRFIP1 MAF1 MAFF MAFG MAFK MATR3 MAX MAZ MBD1 MBD2 MBD4 MBNL3 MCRS1 MED1 MED13 MEF2A MEF2D MEIS1 MEIS2 MIER2 MIER3 MIXL1 MLLT10 MLX MLXIP MNT MNX1 MTA1 MTA3 MTF1 MTF2 MXD1 MXD3 MXD4 MXI1 MYBL2 MYC MYNN MYRF NAIF1 NBN NCOA1 NCOA3 NCOA5 NCOR1 NFAT5 NFATC3 NFE2 NFE2L1 NFE2L2 NFIA NFIB NFIC NFIL3 NFKB2 NFKBIZ NFRKB NFYA NFYB NFYC NIPBL NKX3-1 NONO NPAS2 NR0B2 NR1H2 NR1H4 NR2C2 NR2F1 NR2F2 NR2F6 NR3C1 NR5A1 NRF1 NRL NUCLEOLIN OBI1 ONECUT1 ONECUT2 PAF1 PATZ1 PAWR PAXIP1 PBX2 PBX3 PCBP1 PCBP2 PDHA1 PDS5A PDS5B PHB2 PHF20 PHF21A PHF5A PHF8 PITX1 PKM PLRG1 PLSCR1 POGZ POLR2A POLR2G PPARA PPARG PPARGC1A PRDM10 PRDM15 PRDM4 PREB PROX1 PRPF4 PTBP1 PTEN RAD21 RAD51 RARA RARG RBAK RBFOX2 RBM22 RBM25 RBM39 RBPJ RCOR1 RCOR2 RELA RERE REST RFX1 RFX3 RFX5 RFXANK RFXAP RNF2 RORA RREB1 RUVBL1 RUVBL2 RXRA RXRB SAFB2 SALL4 SAMD1 SAP130 SATB1 SATB2 SCMH1 SETDB1 SFPQ SIN3A SIN3B SIX1 SIX4 SKI SLC30A9 SMAD1 SMAD3 SMAD4 SMAD9 SMARCA2 SMARCA4 SMARCB1 SMARCC1 SMARCC2 SMARCE1 SMC1A SMC3 SNAI1 SNAPC4 SNRNP70 SOX13 SOX18 SOX5 SOX6 SP1 SP110 SP140L SP2 SP5 SPEN SPI1 SREBF1 SREBF2 SRF SRSF1 SRSF3 SRSF4 SRSF7 SRSF9 SSRP1 STAG1 STAT1 STAT2 STAT3 STAT5B STAT6 SUZ12 SYNCRIP TAF1 TAF15 TAF3 TARDBP TBL1XR1 TBP TBX2 TBX3 TCF12 TCF25 TCF3 TCF4 TCF7 TCF7L2 TEAD1 TEAD2 TEAD3 TEAD4 TEF TFAP4 TFCP2 TFDP1 TFDP2 TFE3 TGIF2 TGIF2LX THAP11 THAP8 THAP9 THRA THRB TIGD3 TIGD6 TOE1 TP53 TP63 TRAFD1 TRIB3 TRIM22 TSC22D2 TUT4 TWIST1 U2AF1 U2AF2 UBP1 UBTF USF1 USF2 USF3 VDR WDR5 WIZ WWTR1 XBP1 XRCC5 YAP1 YBX1 YEATS2 YEATS4 YY1 ZBED4 ZBED5 ZBTB1 ZBTB10 ZBTB14 ZBTB21 ZBTB24 ZBTB25 ZBTB26 ZBTB3 ZBTB33 ZBTB37 ZBTB38 ZBTB39 ZBTB4 ZBTB40 ZBTB42 ZBTB43 ZBTB44 ZBTB46 ZBTB49 ZBTB7A ZBTB7B ZBTB8A ZC3H4 ZC3H8 ZEB1 ZEB2 ZFP1 ZFP14 ZFP36 ZFP36L2 ZFP37 ZFP41 ZFP62 ZFP64 ZFP82 ZFP91 ZFX ZFY ZGPAT ZHX2 ZHX3 ZIK1 ZKSCAN1 ZKSCAN5 ZKSCAN8 ZMAT3 ZMAT5 ZMYM2 ZMYM3 ZNF10 ZNF101 ZNF12 ZNF121 ZNF124 ZNF138 ZNF142 ZNF143 ZNF17 ZNF180 ZNF20 ZNF205 ZNF207 ZNF217 ZNF219 ZNF221 ZNF224 ZNF225 ZNF230 ZNF232 ZNF234 ZNF24 ZNF25 ZNF251 ZNF256 ZNF260 ZNF263 ZNF264 ZNF274 ZNF276 ZNF280B ZNF280D ZNF281 ZNF282 ZNF296 ZNF3 ZNF30 ZNF317 ZNF318 ZNF326 ZNF329 ZNF331 ZNF333 ZNF334 ZNF335 ZNF337 ZNF33A ZNF33B ZNF34 ZNF343 ZNF350 ZNF362 ZNF367 ZNF382 ZNF383 ZNF384 ZNF407 ZNF414 ZNF430 ZNF431 ZNF432 ZNF44 ZNF441 ZNF446 ZNF451 ZNF460 ZNF48 ZNF483 ZNF484 ZNF485 ZNF490 ZNF501 ZNF503 ZNF510 ZNF511 ZNF512 ZNF512B ZNF513 ZNF526 ZNF530 ZNF543 ZNF544 ZNF547 ZNF548 ZNF549 ZNF550 ZNF552 ZNF556 ZNF557 ZNF558 ZNF569 ZNF570 ZNF572 ZNF574 ZNF576 ZNF577 ZNF580 ZNF597 ZNF598 ZNF605 ZNF607 ZNF608 ZNF609 ZNF614 ZNF615 ZNF616 ZNF619 ZNF629 ZNF639 ZNF644 ZNF646 ZNF652 ZNF660 ZNF674 ZNF678 ZNF687 ZNF691 ZNF697 ZNF7 ZNF703 ZNF707 ZNF709 ZNF710 ZNF713 ZNF737 ZNF740 ZNF761 ZNF766 ZNF768 ZNF770 ZNF772 ZNF773 ZNF775 ZNF776 ZNF777 ZNF778 ZNF782 ZNF784 ZNF786 ZNF792 ZNF800 ZNF816 ZNF83 ZNF839 ZNF850 ZNF865 ZNF883 ZNF891 ZSCAN12 ZSCAN20 ZSCAN22 ZSCAN29 ZSCAN30 ZSCAN31 ZSCAN9 ZUP1 ZXDC ZZZ3
Column: Supp_DataS1.xlsx-CHIPAtlas-Unnamed_3
Caption: All data discussed in the article are available in the main text or **Supplementary Data**  Supplemental data

Paper: PMC10659022
